Source: Rummagene, which extracts columns of genes from supplementary tables. Genes are given as human symbols even where the study used another organism, and not in the table's order.

Genes (10): CCL2, CCL20, CXCL1, CXCL10, CXCL8, ICAM1, IL1A, IL1B, MMP9, TNF
Column: cimb-47-00369.nxml-Table_3-Gene_Symbol

Paper: PMC12110632
